Paper: PMC5634881 (part 1 of 7)
Gene lists read by software from the paper's tables and supplementary files (Rummagene). Names were converted to human gene symbols, whatever the organism studied; row order is not kept.

Column: 13059_2017_1321_MOESM7_ESM.xlsx-Ct-ERβ_interacting_partners-Unnamed_2; 13059_2017_1321_MOESM8_ESM.xlsx-S5A_Raw_Data-Unnamed_2; 13059_2017_1321_MOESM8_ESM.xlsx-S5B_Normalized_Data-Unnamed_2
Caption: identification of native protein complexes, as summarized in Fig. 3a. Nuclear extracts from wild-type MCF-**7**  Proteins interacting with ERβ in MCF-7 cell nuclei in the absence of estrogen stimuli (including Mascot search files). (XLSX 1010 kb)
Genes (277): ACAD11, ACTN1, ACTN2, ACTR2, ACTR3, ADAR, AGO1, AGO2, ANAPC2, AP2A1, AP2B1, AP2M1, ARCN1, ARPC1B, ARPC2, ATAD3C, ATP6V0A1, BAIAP2, BCLAF1, BDH1, BOP1, BRIX1, CDK13, CGN, CHERP, CIRBP, CNBP, CNOT1, CNOT12, COIL, COPA, COPB1, COPB2, COPG1, CPSF2, CPSF6, CPT1A, CSTF1, CUX1, DAAM1, DAP3, DDX1, DDX18, DDX23, DDX24, DDX42, DDX47, DDX50, DDX51, DDX6, DHRS2, DHX15, DIDO1, DMAP1, DNAJA3, DOCK6, EBNA1BP2, EEF1D, EEF1G, EFTUD2, EIF2S3, EIF4A1, EIF4A3, EIF6, EPB41L5, ESR2, EXOSC1, EXOSC10, EXOSC2, EXOSC5, EXOSC7, EXOSC8, FAM120A, FASN, FIP1L1, FLOT1, FLOT2, FMR1, FOXP1, FXR1, GLYR1, GNA13, GNL2, GNL3, GOLGB1, GRWD1, GTF3C1, GTF3C2, GTF3C3, GTF3C4, GTF3C5, GTPBP4, H1-1, H1-10, H1-5, H2BC5, HCFC1, HDAC3, HERC2, HNRNPH2, HNRNPUL1, HNRNPUL2, INTS1, INTS12, INTS9, KPNA2, KRI1, KRR1, LACTB, LAD1, LARP4, LAS1L, LIG3, LSM14B, LUC7L2, LYAR, MAP3K21, MIDEAS, MOGS, MRPS22, MRPS27, MT-CO2, MTA2, MTREX, MYH1, MYH4, MYL12B, NAT10, NCOA3, NCOR1, NHP2, NOL6, NOL9, NOP56, NR2F2, NSUN5, NXF1, PABPC1L, PDCD11, PDS5B, PIK3C2A, PKP3, PLS1, POLR1C, POLR1E, POLR1F, POP1, POP7, PPIA, PPP1CB, PPP1R12A, PRDX2, PRKAR2A, PRKDC, PRKRA, PRPF40A, PRPF8, PRRC2A, PSIP1, PTBP3, PURA, PURB, PWP2, QKI, RAB27B, RAC1, RACK1, RAD23B, RBBP7, RBM10, RBM17, RBM19, RBM28, RBM34, RCC1, RCL1, RFC1, RFC2, RFC4, RING1, RNF2, RNPS1, RPL10A, RPL17, RPL18A, RPL23, RPL23A, RPL26L1, RPL29, RPL32, RPL36, RPL7A, RPLP1, RPRD2, RPS11, RPS13, RPS15, RPS15A, RPS16, RPS17, RPS18, RPS19, RPS21, RPS24, RPS25, RPS26, RPS27A, RPS28, RPS3, RPS5, RPS7, RRBP1, RRP1, RRP1B, RRP9, RRS1, RSBN1L, RTCB, SAP18, SEC16A, SEPTIN11, SEPTIN7, SEPTIN8, SERBP1, SF3A1, SF3B3, SLC39A7, SMARCA2, SND1, SNRNP200, SNRNP40, SNRPA, SNRPD3, SNRPF, SPOUT1, SPTAN1, SPTBN2, SRBD1, SRPK2, SRRM2, SRSF5, SSRP1, STAU1, SUPT3H, TAF15, TBL2, TEX10, THEM6, THOC2, THOC6, TIAL1, TJP1, TMPO, TRRAP, TSLIG3A, U2SURP, UNC45A, URB1, VIRMA, WDR12, WDR18, WDR36, WTAP, XRCC1, YBX2, YBX3, YLPM1, YTHDC1, ZBTB7B, ZC3H13, ZC3H4, ZFR, ZNF185, ZNF512B, ZNF638, ZNF687, ZNF787

Column: 13059_2017_1321_MOESM16_ESM.xlsx-Sheet0-Unnamed_5
Caption: Filter Module of IPA, considering only experimentally validated miRNA–RNA interactions (Fig. 10c; Additional file **16**)  ERβ-bound miRNAs targeting enriched mRNAs. (XLSX 17 kb)
Genes (109): ACOT11, ADAM12, ADAMTS6, AIFM3, ALK, ANKDD1A, ARL10, BCL2L15, BRSK2, BTBD18, CC2D2B, CD5, CDHR5, CELF3, CELF4, CFAP45, CHRNB2, CHRNG, COL11A2, COL6A1, CPEB1, CSF1R, CT45A6, CTSZ, DCDC2B, DIRAS2, EIF5AL1, ENGASE, EVA1C, EVI2B, FANCA, FERMT3, GBP6, GNRHR, GPR35, GRIP2, HVCN1, ID1, IL18BP, ITIH6, JAKMIP3, KCND3, KCTD4, KRT32, KY, LDB2, LMTK1, LOXL4, LRRTM2, MAP3K12, MAPK15, MAPK8IP3, MCF2L2, MROH6, NKPD1, NRIP2, OSCAR, PCDH11Y, PCDHB7, PCDHGA10, PCDHGA11, PCDHGA7, PCDHGA8, PCDHGB7, PCDHGC5, PCK1, PDE6C, PHF21B, PIANP, POLR2J3, PTH2R, PTPN7, RABGEF1, RGSL1, RNF207, RTEL1, RUNDC3A, S100A1, SERPINA1, SGSM1, SHROOM1, SLC12A1, SLC25A18, SLC26A1, SLC2A2, SLC30A8, SLC34A2, SLC38A3, SLC38A4, SLC43A1, SLC9A5, SLFNL1, SPATA46, STKLD1, SYT2, TACR1, TAFA2, TBC1D3F, TBX1, TCF7, TMEM139, TMEM151B, TNF, TNFRSF25, TNNT2, TNS2, TYW1B, YJEFN3, ZBTB32

Column: 13059_2017_1321_MOESM16_ESM.xlsx-Sheet0-Unnamed_6
Caption: Filter Module of IPA, considering only experimentally validated miRNA–RNA interactions (Fig. 10c; Additional file **16**)  ERβ-bound miRNAs targeting enriched mRNAs. (XLSX 17 kb)
Genes (105): ACOT11, ADAM12, ADAMTS6, AIFM3, ALK, ANKDD1A, ARL10, BCL2L15, BRSK2, BTBD18, CC2D2B, CD5, CDHR5, CELF3, CELF4, CFAP45, CHRNB2, CHRNG, COL11A2, COL6A1, CPEB1, CSF1R, CTSZ, DCDC2B, DIRAS2, EIF5AL1, ENGASE, EVA1C, EVI2B, FANCA, FERMT3, GBP6, GNRHR, GPR35, GRIP2, HVCN1, IL18BP, ITIH6, JAKMIP3, KCND3, KCTD4, KRT32, KY, LDB2, LMTK1, LOXL4, LRRTM2, MAP3K12, MAPK15, MAPK8IP3, MCF2L2, MROH6, NKPD1, NRIP2, OSCAR, PCDH11Y, PCDHB7, PCDHGA10, PCDHGA11, PCDHGA7, PCDHGA8, PCDHGB7, PCDHGC5, PCK1, PDE6C, PHF21B, PIANP, PTH2R, PTPN7, RABGEF1, RGSL1, RNF207, RTEL1, RUNDC3A, S100A1, SERPINA1, SGSM1, SHROOM1, SLC12A1, SLC25A18, SLC26A1, SLC2A2, SLC30A8, SLC34A2, SLC38A3, SLC38A4, SLC43A1, SLC9A5, SLFNL1, SPATA46, STKLD1, SYT2, TACR1, TAFA2, TBX1, TCF7, TMEM139, TMEM151B, TNF, TNFRSF25, TNNT2, TNS2, TYW1B, YJEFN3, ZBTB32

Column: 13059_2017_1321_MOESM4_ESM.xlsx-Foglio1-Table_S2C_Differentially_expressed_transcripts_coupled_with_splicing_events
Caption: (Ct-ERα, Fig. 1). By setting 0.5 FPKM as an expression level threshold, we identified 15,**4**  Differentially expressed transcripts coupled with splicing events. (XLSX 140 kb)
Genes (603): AARSD1, ABCB8, ABHD12, ACAA1, ACHE, ACOX3, ACOXL, ACY1, ADAM15, ADAM32, AGAP1, AHDC1, ALOX15, AMDHD2, ANKRD11, ANKRD13D, ANKRD35, ANKRD9, ANXA11, AOPEP, AP2A2, AP3M2, APRT, ARHGAP27, ARHGEF10L, ARHGEF16, ARL6IP4, ARMCX5, ARRB2, ARRDC1, ARSA, ATAT1, ATF7IP2, ATG4D, ATP13A1, ATP2A3, ATP5PO, ATXN2L, ATXN7L2, B4GALNT1, B4GALNT3, B4GALT4, B9D2, BACC1, BAG6, BCAR1, BCKDHA, BCKDK, BCL2L11, BCL3, BCL9, BDH2, BEX3, BICDL1, BMF, BMP7, BPHL, BRAF, BRAT1, BRSK2, BTN2A2, C12orf75, C16orf46, C1D, C1orf159, C2CD2L, C6orf52, CACNA2D2, CACNB3, CACNG4, CARD8, CASP9, CAST, CBLB, CCDC120, CCDC136, CCDC32, CCDC92, CCT6A, CDC5L, CDK16, CELSR2, CELSR3, CENPV, CEP295, CFAP69, CHD1L, CHID1, CHKB, CHRD, CHTF18, CLASRP, CLCN7, CLEC2D, CLMN, CLN3, CLPP, COBL, COL18A1, COQ9, CORO1B, CORO7, CPEB3, CPLANE1, CPSF7, CRELD2, CRTC2, CS, CSNK1D, CSNK2A1, CSTPP1, CTBP1, CTNND1, CTSB, CXXC5, CYBC1, CYP4B1, CYRIB, D2HGDH, DCAF8, DDIT3, DDX43, DDX55, DENND3, DGAT1, DGLUCY, DIP2A, DMPK, DMWD, DNAH1, DNAH14, DNAI4, DNAJC10, DNAJC22, DNAL1, DPP7, DPP8, DRC4, DSTYK, DTWD1, DYNC2H1, E2F6, ECHDC2, EEF1D, EIF3A, ELF4, EML3, EMSY, ENDOV, ENTPD6, EPB41L1, EPB41L5, EPG5, EPN1, EPN3, EPS8L2, ERI2, ETV6, EWSR1, EXOC7, EXOSC7, EYA3, EYA4, F12, FAAP100, FAM169A, FAM193B, FAM234A, FAM24B, FBP1, FBXL13, FBXL19, FBXL5, FBXW2, FBXW5, FCSK, FDX2, FILIP1L, FLYWCH2, FNTA, FNTB, FOXM1, FOXP4, FSIP2, FYN, G3BP2, GAA, GATD1, GCNT1, GCOM1, GHR, GIPC1, GLCE, GMPPB, GNPDA1, GOPC, GPCPD1, GPR137, GRHL1, GSN, GSTZ1, GTPBP8, GYG2, HACL1, HAGH, HAGHL, HAUS2, HAUS4, HCFC1, HDAC10, HEXA, HMGA1, HMGB1, HMGN1, HNRNPA1L2, HNRNPAB, HOOK3, HPS1, HSCB, HYCC2, IFI44, IFT140, IFT56, IKZF2, IL17RC, IL1R1, IL4R, ILK, INPP4B, INPP5K, INTS12, IPO4, IQUB, IRAK1, IZUMO4, JMJD8, JOSD2, KANSL3, KDM4B, KIF18B, KLC2, KLHL17, KNDC1, KRABD5, KRT80, KTN1, LARP1, LARP4, LARP7, LDHA, LETMD1, LIME1, LIN7B, LLGL2, LMF1, LMLN, LPIN1, LRCH4, LRRC37A3, LSR, LTBP4, LYPLA1, MACC1, MAL2, MAMDC4, MANBAL, MAP2K3, MAP2K5, MAP3K5, MAP3K6, MAP3K9, MAP4K2, MAPK10, MARK2, MAST4, MATR3, MAZ, MBD1, MBD3, MBD5, MBOAT2, MCCC2, MCOLN1, MCRIP2, MECP2, MED17, MEGF6, MEGF8, MEMO1, METTL26, METTL2B, MFAP3L, MGAT1, MGRN1, MIB2, MICAL1, MICALL2, MIIP, MLH3, MLPH, MPST, MRPL11, MRPL45, MRPL9, MTHFD1, MTMR2, MUTYH, MX1, MXD3, MYL6, MZF1, NAALADL2, NACA, NADK, NAF1, NBEAL2, NBPF11, NBPF8, NCK1, NCKAP5L, NCOR2, NDUFS8, NEDD4L, NEK6, NFIB, NFIC, NME4, NMU, NOXA1, NPAS2, NPC2, NPHP4, NRK, NT5C2, NUDT22, NUDT7, NUDT8, NUP54, NUP62, NVL, NXF1, OAT, OCIAD1, OGFOD2, OPLAH, OS9, P2RX2, PAM, PAQR3, PAXX, PCID2, PCMT1, PDCD2L, PDPR, PEX10, PFDN4, PFKFB4, PGM3, PHF1, PID1, PIGQ, PILRB, PITPNM1, PKD1, PKD2, PLD3, PLEC, PLEKHA6, PLEKHG2, PLEKHH3, PLEKHN1, PML, PNPLA7, PODXL, PORCN, POU2F1, PPL, PPP1R18, PPP2R2A, PPP6R2, PRDM6, PRKAR1A, PRKX, PROS1, PROSER1, PRPF39, PRR14, PRR5-ARHGAP8, PRRG2, PRX, PSG5, PSMD4, PTK2, PTK6, PTPN12, PTPRF, PUM3, PUSL1, PXN, PXYLP1, R3HDM1, RAB11FIP1, RAB11FIP3, RAB4A, RABAC1, RAD51D, RAI14, RALGAPA2, RALGPS1, RAN, RANBP3, RAP1A, RAP1GAP, RAPH1, RARA, RARG, RASSF7, RBIS, RBM42, RELA, RELL2, REX1BD, RGS19, RHBDF2, RHEBL1, RIMS2, RIPOR1, RNF123, RNF13, RNH1, RNPEPL1, RO60, RPL11, RPL21, RPL22L1, RPL3, RPL7A, RPP14, RPP21, RPRD2, RPS24, RPS6KA3, RPS6KA4, RREB1, RTN3, RUSC1, S100A13, SAC3D1, SAMD10, SAMD4B, SCYL1, SDC1, SEC16A, SEC24D, SEMA4A, SEMA4F, SETD5, SFXN5, SH2D3A, SH3BP1, SIN3B, SKP1, SLAIN1, SLC12A9, SLC16A9, SLC22A23, SLC25A15, SLC25A16, SLC25A19, SLC25A26, SLC25A29, SLC25A45, SLC2A6, SLC2A8, SLC35E2B, SLC37A3, SLC39A13, SLC4A10, SLC66A1, SLC68A1, SLC6A14, SLC6A8, SLC6A9, SLC71A1, SMPD1, SMPD4, SNAPC5, SNTB2, SORBS3, SPDEF, SPEG, SPIN1, SPMAP2, SREBF1, SRGAP3, SRPK2, SRRM1, STAG1, STAP2, STARD3, STRADA, SYBU, SYNGR3, SYT12, SYT7, SYTL1, SYVN1, TAF1C, TAF4, TASP1, TBC1D14, TBC1D9B, TCAF1, TCEA1, TCF7L2, TCIRG1, TEAD2, TESK2, TFIP11, THAP9, THNSL1, THYN1, TIA1, TIAL1, TLE3, TM7SF2, TMEM107, TMEM129, TMEM131, TMEM134, TMEM14B, TMEM175, TMEM218, TMEM39B, TMPO, TNK2, TNRC18, TNRC6B, TOMM40L, TONSL, TOR2A, TP53I11, TP53I13, TPK1, TPM2, TRAF2, TRAM2, TREX1, TRIP6, TRPC6, TRPM4, TRUB1, TSC22D2, TSC22D4, TSEN34, TSNARE1, TSNAXIP1, TSPAN14, TTC39A, TTC6, TTYH1, TXNRD1, TYK2, UBAP2L, UBE2I, UBE3A, UGP2, USF2, VEGFB, VKORC1, VMP1, VWDE, WASF1, WBP2, WDR89, WDR90, WHR1, WNK1, XPO1, YAP1, YDJC, ZBTB17, ZBTB38, ZBTB7B, ZBTB8A, ZDHHC4, ZMIZ2, ZNF142, ZNF189, ZNF195, ZNF202, ZNF311, ZNF433, ZNF512, ZNF528, ZNF541, ZNF587, ZNF592, ZNF639, ZNF652, ZNF711, ZNF860, ZYX

Column: 13059_2017_1321_MOESM8_ESM.xlsx-S5A_Raw_Data-Unnamed_6
Caption: protein 1 and EIF6 (Eukaryotic translation initiation factor 6), and with the splicing factor PRPF**8**  Proteomics analysis of ERβ interactome following AGO2 silencing. Table S5a. Raw data. Table S5b. Nomalized data. Table S5c. Statistically significant changes. Table S5d. Not statistically significant changes. (XLSX 201 kb)
Genes (263): ACAD11, ACTN1, ACTR2, ACTR3, ADAR, AGO1, AGO2, ANAPC2, AP2A1, AP2B1, AP2M1, ARCN1, ARPC1B, ARPC2, ATAD3A, ATP6V0A1, BAIAP2, BCLAF1, BDH1, BOP1, BRIX1, CDK13, CGN, CHERP, CIRBP, CNBP, CNOT1, CNOT12, COIL, COPA, COPB1, COPB2, COPG1, CPSF2, CPSF6, CPT1A, CSTF1, CUX1, DAAM1, DAP3, DDX1, DDX18, DDX23, DDX24, DDX42, DDX47, DDX50, DDX51, DDX6, DHRS2, DHX15, DIDO1, DMAP1, DNAJA3, DOCK6, EBNA1BP2, EEF1D, EEF1G, EFTUD2, EIF4A3, EIF6, EPB41L5, ESR2, EXOSC1, EXOSC10, EXOSC2, EXOSC5, EXOSC7, EXOSC8, FAM120A, FASN, FIP1L1, FLOT1, FLOT2, FMR1, FOXP1, FXR1, GLYR1, GNA13, GNL2, GNL3, GOLGB1, GRWD1, GTF3C1, GTF3C2, GTF3C3, GTF3C4, GTF3C5, GTPBP4, H1-10, H1-4, H1-5, HCFC1, HDAC3, HERC2, HNRNPH2, HNRNPUL1, INTS1, INTS12, INTS9, KPNA2, KRI1, KRR1, LACTB, LAD1, LARP4, LAS1L, LIG3, LSM14B, LUC7L2, LYAR, MIDEAS, MOGS, MRPS22, MRPS27, MT-CO2, MTA2, MTREX, MYH9, NAT10, NCOA3, NCOR1, NHP2, NOL6, NOL9, NOP56, NR2F2, NSUN5, NXF1, PABPC1, PDCD11, PDS5B, PIK3C2A, PKP3, PLS1, POLR1C, POLR1E, POLR1F, POP1, POP7, PPIA, PPP1CB, PPP1R12A, PRDX2, PRKAR2A, PRKDC, PRKRA, PRPF40A, PRPF8, PRRC2A, PSIP1, PTBP3, PURA, PURB, PWP2, QKI, RAB27B, RACK1, RAD23B, RBBP7, RBM10, RBM17, RBM19, RBM28, RBM34, RCC1, RCL1, RFC1, RFC2, RFC4, RING1, RNF2, RNPS1, RPL10A, RPL18A, RPL23, RPL23A, RPL29, RPL32, RPL36, RPL7A, RPLP1, RPRD2, RPS11, RPS13, RPS15, RPS15A, RPS17, RPS18, RPS19, RPS21, RPS24, RPS25, RPS28, RPS3, RPS5, RPS7, RRBP1, RRP1, RRP1B, RRP9, RRS1, RSBN1L, RTCB, SAP18, SEC16A, SEPTIN11, SEPTIN7, SEPTIN8, SERBP1, SF3A1, SF3B3, SLC39A7, SMARCA2, SND1, SNRNP200, SNRNP40, SNRPA, SNRPD3, SNRPF, SPOUT1, SPTAN1, SPTBN2, SRBD1, SRPK2, SRRM2, SRSF5, SSRP1, STAU1, SUPT3H, TAF15, TBL2, TEX10, THEM6, THOC2, THOC6, TIAL1, TJP1, TMPO, TRRAP, TSLIG3A, U2SURP, UNC45A, URB1, VIRMA, WDR12, WDR18, WDR36, WTAP, XRCC1, YBX2, YBX3, YLPM1, YTHDC1, ZBTB7B, ZC3H13, ZC3H4, ZFR, ZNF185, ZNF512B, ZNF638, ZNF687, ZNF787

Column: 13059_2017_1321_MOESM5_ESM.xlsx-diff_exp_mRNA_with_ERB_BS-Table_S3B_Differentially_expressed_transcripts_with_ERbeta_binding_sites_in_promoter_regions
Caption: “Methods”. Purified DNA was used to prepare ChIP-Seq libraries for short-read sequencing on NextSeq **5**  Mapping of ERβ binding sites to the BC cell genome. Table S3a. ERβ binding sites. Table S3b. Differentially expressed transcripts with ERβ binding sites in promoter regions. Table S3c Differentially expressed transcripts harboring ERβ binding sites in the transcriptional unit. (XLSX 1334 kb)
Genes (407): ACSF2, ACTMAP, ADAMTS9, ADISSP, ADORA1, AKAP9, AKT1S1, ALDH3B2, ALKBH8, ANXA11, ARHGAP33, ARHGAP39, ARHGEF37, ARID5B, ARRB1, ARV1, ATAD2, ATF5, ATG4D, ATOSB, ATP1A1, ATP5MG, B9D2, BACE1, BASP1, BBS1, BCAR1, BCAS3, BCAS4, BCL3, BCLAF1, BIRC5, BMPR1B, BPNT1, C11orf24, C14orf132, C20orf204, C2CD2L, C2CD3, C5orf63, C8orf33, CACYBP, CALCOCO2, CALCR, CAMK1, CAPN1, CAPN2, CAPN8, CARD14, CBLL1, CCDC106, CCDC47, CCDC85B, CCNC, CD47, CDK18, CDK2AP2, CEACAM5, CEBPB, CELF3, CGREF1, CHD1L, CIC, CLCF1, CLNS1A, CLTB, CMPK2, COPZ2, COX16, CPEB4, CPSF3, CREB3L4, CRTC1, CSDE1, CSF1, CSTPP1, CTNND2, CUEDC1, CYB561, CYP4F12, CYP4F22, CYREN, DARS2, DENND1B, DENND2C, DGAT2, DHX9, DIDO1, DMWD, DNAJC25, DNAJC28, DNAJC5, DPAGT1, DSCAML1, DSTYK, DZIP3, EHBP1, ELL, ENSA, EPS8L1, ERCC2, ERCC3, ERN1, EXOC7, F2, FAM241B, FBXL13, FDXACB1, FGFR4, FHL2, FKBP2, FOXA1, FOXP2, FXYD2, FXYD6, GABPB1, GALK1, GARIN1A, GATAD2A, GDF15, GEM, GNAS, GNPAT, GOLT1A, GPATCH4, GREB1, H2AC21, H2AX, HBP1, HIP1R, HLTF, HMGB3, IAH1, IFIH1, IFRD1, IL18BP, IL1RN, IL20, INAVA, IRF3, ISYNA1, ITGB1, ITGB4, IVNS1ABP, JPT1, KALRN, KCNJ15, KIAA0040, KIF21B, KLF7, KLHDC7A, KPNB1, LARP1, LIX1L, LMLN, LMTK2, LRATD2, LRP12, LRRC20, LRRC46, LRRC49, LRRN2, LYSMD1, LYST, MAB21L3, MADD, MAP2K6, MAP3K11, MAPK8IP1, MARK4, MAST4, MBD6, MBLAC1, MCL1, MCM10, MDP1, MECOM, MED15, MEGF8, METTL17, MGLL, MICOS10, MINDY1, MIS18BP1, MOSPD3, MRPL11, MRPL21, MRPL24, MRPL30, MRPL9, MRPS12, MRPS21, MTSS1, MUC3A, MX1, MYBPH, MYC, MYO7A, MYPOP, N4BP3, NARS2, NBPF10, NCALD, NDUFB9, NDUFC2, NFATC2, NFATC4, NFE2L1, NGDN, NIPSNAP2, NLN, NME1-NME2, NOP16, NOSIP, NOTCH3, NPM1, NR1H3, NRAS, NSMCE2, NUCKS1, NUDT17, NUP160, ODAD2, ONECUT1, P2RX2, P2RY6, PABPN1, PAFAH1B2, PANK2, PAPSS2, PARP9, PCDHGC3, PCF11, PDZK1, PFKFB2, PGAM5, PGM2L1, PHACTR3, PHF12, PHLDA3, PHLDB3, PIGB, PITPNC1, PITPNM1, PKP1, PLA2G1B, PLCD3, PLCG2, PLEKHO1, PLOD3, PLSCR1, PM20D1, PODNL1, POGZ, POLR1G, POLR2K, POLR3C, PPFIA4, PPM1E, PPP1CB, PPP1R12B, PRCC, PRELID1, PRICKLE2, PRPF3, PRR11, PRR15L, PRR7, PSCA, PSMB10, PSMB4, PSMC5, PSMD4, PTPRCAP, PXN, RAB30, RAB3A, RAB40B, RAP1A, RAPGEF6, RASGEF1A, RBBP5, RBM43, RBM8A, REX1BD, RGMB, RHBDF2, RHOD, RIPOR3, RNF139, RNF38, RPL22L1, RPL24, RPL26L1, RPL32, RPL37A, RPP38, RPRD2, RPS25, RPS27, RPS3, RRAS, RTKN2, RUVBL1, S100A11, S100A16, SAMD10, SAMD12, SEMA3A, SEPHS2, SERPINE1, SEZ6L2, SF3B4, SFN, SGSH, SH2B1, SH2D5, SHANK2, SHFL, SIPA1, SLC12A9, SLC22A15, SLC25A12, SLC25A24, SLC25A32, SLC25A45, SLC29A2, SLC30A8, SLC33A2, SLC38A12, SLC39A10, SLC44A2, SLC6A6, SLC7A6, SNRPE, SNTB1, SOAT1, SP2, SP6, SPC24, SPCS2, SPTSSB, SQLE, SRGAP3, SRSF1, ST3GAL5, STK11, STMN3, STX2, SYBU, SYCP2, SYT12, TAF6, TATDN1, TBC1D10C, TCEA1, TCEA2, TDRKH, TEAD2, TES, TEX14, TFAP2C, TFF1, TGIF1, TIPE2, TMEM121, TMEM134, TNFRSF11B, TNNI1, TOMM20, TONSL, TRIM7, TSEN2, TSPAN16, TTC32, TXNIP, U2AF1L4, UBE2T, UCKL1, UNC93B1, UPK2, USP32, UTP23, VEZF1, VMP1, VPS72, VTCN1, VTI1B, WASHC5, XRRA1, XYLT2, YJU2, YOD1, YTHDF1, ZC3H12D, ZC3H3, ZDHHC18, ZFP36L1, ZHX3, ZIC4, ZNF140, ZNF142, ZNF26, ZNF408, ZNF605, ZNF668, ZNF839

Column: 13059_2017_1321_MOESM10_ESM.xlsx-S7A_CtERB-Unnamed_2
Caption: enriched in only one of the two cellular conditions investigated (Fig. 6c; Additional file **10**)  AGO2 binding matrices. Table S7a. Motifs discovered among AGO2 binding sites in ERβ-expressing cells. Table S7b. Motifs discovered among AGO2 binding sites in wild-type cells. Table S7c. Motifs discovered among AGO2–ERβ shared binding sites. (XLSX 16 kb)
Genes (17): CDX1, FOXD2, FOXL1, FOXO1, MEIS1, MGA, MYF6, NFATC2, NKX6-1, NKX6-2, SOX10, TBP, TBX4, TBX5, TEAD1, TEAD3, TEAD4

Column: 13059_2017_1321_MOESM10_ESM.xlsx-S7B_WT-Unnamed_2
Genes (7): HOXA13, HOXD13, MEF2A, MEIS1, NFAT5, NFATC2, SOX10
